Paper: PMC5290458
Gene lists read by software from the paper's tables and supplementary files (Rummagene). Names were converted to human gene symbols, whatever the organism studied; row order is not kept.

Column: fphar-08-00042.nxml--Gene
Caption: Table **1**  Primers for RT-PCR assayLBPCD14IL-1βTNF-αIL-10IL-4TGF-βIL-6MIFβ-actin
Genes (6): CD14, IL10, IL4, IL6, LBP, MIF
